Paper: PMC11481892
Gene lists read by software from the paper's tables and supplementary files (Rummagene). Names were converted to human gene symbols, whatever the organism studied; row order is not kept.

Column: mbio.01672-24-s0005.xlsx-Table_S1-Name
Genes (205): DDX41, SRPK1, BDP1, TRA2B, FLVCR2, EIF4A3, RAP2A, RPS2, PHB2, RFC4, SSB, RBX1, RPN2, WIPI1, MCM6, RACK1, VCP, HSP90B1, HAT1, CDC40, MORC1, CYP24A1, RPL35, CPSF3, TRAPPC3, HMGB1, RFC1, PRPF8, ATG5, EIF3M, CCT6A, GRWD1, RPL21, DNAJB6, RPS24, RPL34, NMT1, RAB18, RPL3, RPS9, RPL23, EIF3B, BOP1, WDR12, COG3, SF3A1, PABPC1, DDX17, GP2, EIF3I, LCMT2, IMP3, AP1M1, WNK3, RPL4, NUTF2, GET4, SMC1A, RPL5, ABCE1, APP, MCM3, RPS18, RAB2A, ATAD3A, MRE11, DDX39B, HPRT1, SF3B2, DNA2, EIF3G, MDM2, AHCY, RFC2, CCT3, PSMD14, VPS11, RPL31, GTPBP4, GFM2, TRMT112, MAK16, POLR2B, CELF2, PNKP, GBP2, NFS1, POLR1C, MPHOSPH10, ADA2, TSN, HMGB2, RPS10, RPL27, NEDD8, RPL19, DHX15, RAN, GAR1, CDC5L, RPL38, SKA2, SKA3, EIF3F, APOA5, CCT8, DKC1, CSE1L, SRP19, DHX36, RFC3, TCP1, PABPN1, HSPA1A, SMARCA1, RPL28, CCDC124, RPL32, PSMC1, REEP5, SEC61A1, PSMC4, SDHD, WTAP, PHB1, MCM2, RCL1, EMC1, LSG1, RPLP1, NOP56, PANX1, PSMD3, MOCS3, EIF3A, TSR1, UBP1, NAT8, CETN2, RPS11, PLVAP, MCM4, SKP1, PARK7, RPS25, SEC24A, DHX57, MCM5, VPS35, EIF3D, RPS4X, MSH6, RPN1, PSMC5, MCMBP, SNRNP200, FCF1, PSMC2, GAPDH, H2BC21, RPS27, RPS19, EIF3C, CNOT9, HSPA2, SF3B3, EIF3L, RRS1, BTF3, RPS26, CCT5, CLDN1, PRPF19, CCT2, RPL37A, CCT4, DDX60, SRP68, PES1, TRAF3IP2, IMP4, RPS16, RAD50, UTP11, CHD1, CPO, RPS15, RPL36, EIF3H, MBOAT2, HSPD1, GARS1, RPL6, PIKFYVE, ARF1, SMC3, CCL4, COG2, EFTUD2, NOP58, EIF4G1, SNRNP40, CUL1, SNRPD1, SRPRB

Column: mbio.01672-24-s0006.xlsx-Table_S2-Name
Genes (333): TCP1, RPA2, UFD1, RFC5, DDX60, HMGB4, SRP68, AHCY, EIF3F, DDX39B, POLR2B, SHPRH, EFTUD2, SEC13, PSMC5, ORC5, PPEF1, SHOC2, CCT8, MIF, AIFM1, SACM1L, CCT7, SNRPD1, RBM8A, PRKG1, SRP72, PRPF4, EIF3H, BDP1, RPS26, SLC35A2, HAT1, EIF3D, CCT2, TERT, ADSL, PMS1, TMEM171, PRPF8, RAB18, UCHL3, DIS3, SUPT6H, UBC, U2AF1, PLAA, VIT, EIF3L, PNKP, GLUD1, EIF3I, SNRPA, USP14, EIF3C, POLR2E, RPL3, HM13, CNOT2, LRR1, WDR70, DKC1, AURKA, APEX1, CDC5L, PGP, SNRPD3, HACD1, U2AF2, NCBP2, GLO1, RPS24, SNRNP40, CNOT9, POLR2C, MSH6, AURKB, OLA1, WNK3, MUC5B, SPC25, SF3B6, NOP10, TRMT112, FLVCR2, ABCE1, GEMIN6, NAPRT, EIF3A, APP, RPS18, PABPN1, CDC6, DDX5, DDX41, CDT1, HMGB1, DDX55, ADSS2, RPS10, EXOSC4, RPS19, PAIP1, TOMM22, ARF1, AK1, PSMC4, RPS27, CHAF1A, ZNF335, RBX1, NUDC, SEPSECS, RPN1, AIP, FEN1, SUPT5H, ORC2, AK2, SEC63, ADA, GCN1, SMC2, NAB2, RPL6, RACK1, AQR, UMPS, CIAO1, GAK, SEPTIN3, EIF3M, KAT2A, RBM25, CELF1, UBA1, TOMM40, POLR2L, RPL31, DDI1, EXOSC7, NEK4, RPA3, GLRX, RPL4, ATXN3, EDF1, MCMBP, CCT4, METAP2, EIF3B, SNRPD2, TPT1, LSM3, ORC4, EMC1, HSPD1, EGLN2, SUPT4H1, RAB6A, NOP56, KITLG, PARK7, PTGES3, RFC2, MAPK1, PPA1, MCM4, COG6, VPS4A, DLX4, PSMC2, GARS1, RANBP1, TARS1, SMARCA1, NPLOC4, UNG, SNRNP200, SRP19, ARFGAP1, CCNF, GMPS, NUTF2, DDB1, GLS, PRPF19, NCAPG2, KRIT1, SDHD, ERH, SF3B3, RSPH9, RPS9, DDX1, MCM6, SCFD1, BUD31, CHAF1B, SRPK1, RFC1, MCM9, SRSF4, VPS29, VPS26A, PRPF3, NCAPD3, RPN2, RFC4, SRP54, RPA1, GBP2, EIF5A, NSF, RPL38, CETN2, KIF11, ZNF2, SMC4, CARM1, EGLN1, RRM1, SKP1, EIF4G1, CCL4, MCM7, TOP2A, RPL35, CYP24A1, CCT5, HMGB2, DDX19B, RPL34, UBA2, ORC1, LSM6, OAT, AHSA1, CLC, PSMD14, MCM3, PTBP1, USP13, BTF3, SMC3, STK3, SF3B4, SENP1, SF3B5, EIF4A3, SMC1A, ATRX, CNOT1, CRMP1, TRA2B, LCMT2, HSP90B1, PSMD3, RPS4X, SRPK2, SENP2, CSE1L, ARFGAP2, AURKC, RPS2, SUB1, FBXO6, PLVAP, MDH2, POLR2A, MCM5, SF1, TKT, POP1, WTAP, GCG, CTPS1, RFC3, RPL36, DHX15, COG2, ZMAT3, CCT6A, PRMT1, UBE4B, GAR1, SNRPB2, TSN, SLC17A1, SF3B2, WIPI1, PLP2, EIF3K, RPS21, CTU2, UBP1, THOC2, RNF5, SNRPE, H2BC21, PDX1, EIF3G, RPL36A, LSM4, PEPC, CIAO3, RPS15, OSBPL2, EXOSC9, SRSF12, BRCA2, MCM2, POLR1C, NEDD8, VPS35, SEC24A, EIF5, EIF3E, ORC3, RPS12, RPL27, KDM1B, NOP58, MED11, WRN, CENPA, PGM1, BRIP1, ALYREF, CUL1, AP1M1, ABCF1, SAP18
